Paper: PMC8821042
Source: Rummagene, which extracts columns of genes from supplementary tables. Genes are given as human symbols even where the study used another organism, and not in the table's order.

Column: main.nxml--Top_FSGS_monocyte_genes
Caption: which many of these genes were expressed in only a small fraction of cells (**Table 2**)  The most up-regulated genes in FSGS monocytes from all 23 cell samples (n = 1040 cells) compared with healthy peripheral blood monocytes from 1 healthy subject (n = 1906 cells)APOESPP1APOC1MT1GMT2AC15orf48MT1XC1QBHSPB1C1QAMT1HCCL2TIMP1HLA-DRB5G0S2C1QCMT1EHSPA1AHSPA1B
Genes (19): APOC1, APOE, C1QA, C1QB, C1QC, CCL2, COXFA4L3, G0S2, HLA-DRB5, HSPA1A, HSPA1B, HSPB1, MT1E, MT1G, MT1H, MT1X, MT2A, SPP1, TIMP1
